Paper: PMC6881253
Gene lists read by software from the paper's tables and supplementary files (Rummagene). Names were converted to human gene symbols, whatever the organism studied; row order is not kept.

Column: 18_2019_Article_3150.nxml--Unnamed_0
Caption: linked anti-His6-antibodies. Individual kinetic rate constants could be determined only in the case of p2**1**  Affinities and thermodynamics of PCNA ligand bindingSPRp21MSH6APIMUNG2FEN1
Genes (5): FEN1, MSH6, SPR, TCEAL1, UNG

Column: 18_2019_3150_MOESM1_ESM.docx-1-Protein
Caption: Supplementary material 1 (DOCX 7507 kb)
Genes (11): ALKBH2, FBH1, FEN1, ING1, MRPL28, MSH6, PARG, TCEAL1, TRAIP, UNG, ZRANB3
